Gene lists read by software from the paper's tables and supplementary files (Rummagene). Names were converted to human gene symbols, whatever the organism studied; row order is not kept.

Genes (16): FOXK2, ADAM9, SNAI1, NOTCH1, MCRS1, FOXM1, ALCAM, MAGI2, BMI1, HMGB3, ZEB1, ZEB2, PEBP4, XRN2, TWIST1, EZH2
Column: cancers-09-00101.nxml--Pathway
Caption: studies on human NSCLC specimens leading to identify 35 miRNAs as modulator of EMT (**Table 2**)  List of EMT involved miRNAs based on NSCLC tissue samples and patients’ series studies, with details on the involved pathways and the clinical impact (green, promote EMT; red, suppress EMT) (TKI, Tyrosine-Kinase Inhibitor)HDGFSTAT3, IL-6SPARCMMP19E-cadherin, vimentin, SNAILERK1/2TWIST1RECKFoxf2CDH2, ZEB1feed-forward regulatory loopZEB2KLF8Hippo signaling pathwayCD44SMAD3IRS2ROCK1p53c-MycWT1-E-cadherin axis + ERBB4/PIK3R3/mTOR/S6K2 signaling pathwayHOXA5NF-κB, Homeobox A9ZEB1, Foxf2E-cadherin, ETAR, NFkBCRIPTO1SufuSox4FOXM1YAP1RAB14SUZ12poly r(C)-binding protein 1HDAC5TGIF2SOX2

Genes (20): TGIF2, CD44, RECK, SPARC, HDGF, SOX2, SMAD3, ZEB2, RAB14, YAP1, FOXM1, MMP19, MYC, IRS2, ROCK1, HDAC5, TWIST1, KLF8, SUZ12, HOXA5
Column: cancers-09-00101.nxml--Pathways

Paper: PMC5575604
